Gene lists read by software from the paper's tables and supplementary files (Rummagene). Names were converted to human gene symbols, whatever the organism studied; row order is not kept.

Genes (5): ATP5PF F2 F3 F5 SSB
Column: main.nxml-Table_2-Formulation

Paper: PMC10839984
